Paper: PMC12642194 (part 1 of 3)
Gene lists read by software from the paper's tables and supplementary files (Rummagene). Names were converted to human gene symbols, whatever the organism studied; row order is not kept.

Column: 12967_2025_7380_MOESM2_ESM.csv--Supplymentary_Table_2
Genes (1881): PCK1, NAXE, PRDM1, HSPB1, REEP5, GNLY, LAMC2, EIF4EBP1, GNA15, DPEP1, NDUFA13, KRT7, NSD3, RNF145, POLR2A, POLR2I, RPS8, SELENOP, CCT7, APOBEC3G, TKT, HSD17B10, EDN1, LASP1, HES1, CLTA, CORO1B, TESC, NDUFAF2, YTHDC1, MESD, PSMA1, MDH2, IFI16, CD81, COX17, H1-10, GUK1, CDKN3, CCL5, TOMM22, PNISR, SRSF10, POLR2J3, RPS3A, TMSB10, LSM1, EMP3, TFF1, URAD, GUCA2B, MRPS26, TNFRSF9, ADAM9, GAPDH, ERBB3, CEBPB, TCEA3, CASP1, HLA-B, CDKN2A, CRLS1, HSD17B2, TSPO, LAMB3, REX1BD, CCDC85B, SF3B1, RBBP6, CA4, PPFIA1, RPL14, BRK1, TIMP1, NRDC, USP53, TGIF1, LRATD2, RSBN1L, CRYBG1, DARS1, EIF4G2, REXO2, EIF2A, POMP, NR4A1, MGLL, RBKS, LYRM4, GPRC5A, REL, CDC42, RASD1, RPL37A, NOP56, RPL10, CDKN1A, LSP1, CYCS, TIGIT, EWSR1, SESN1, CD52, ALG13, KTN1, CDHR2, PER1, PCNP, CEACAM5, PFDN2, NDUFB1, FUS, ST13, RPL35, CLN3, SLC39A5, AKIRIN2, GPR15LG, RPS4Y1, CSRNP2, RPL3, TIMM13, HNRNPC, BRD2, RPS15, WDR1, PLAAT3, PDCD5, MRPL3, BRIX1, PGAM1, RALGAPA1, PTMA, KRT23, MRPS12, SETD5, LXN, SIVA1, MLXIPL, RPL30, SEPHS2, GPX4, MYC, FABP6, IL2RG, PLBD1, FAM3D, GLIPR2, TCF12, SLC7A5, NDUFB10, EIF3F, WDR74, PURA, CCR7, ATOX1, PSMA3, NUDCD2, H2AX, FAT1, SH3PXD2A, EXOC4, MTSS1, TSPAN1, H4C3, CANX, ARPC5L, HEXB, VAMP2, TGM2, SCNN1B, MARCKSL1, SELENOH, PTPRCAP, GGCT, FLNB, ATP5IF1, SYTL3, PLXNB1, TGFBI, UBC, GZMH, RRAS, TMEM87A, NDUFAF8, SACK1E, CD2, TACSTD2, DTYMK, GLIPR1, CDCP1, EIF1, H2AZ1, CYP2W1, SPATS2L, CSKMT, CPT1A, FKBP1A, PRSS3, ERN1, GDF15, OCIAD2, ITM2C, AMN, KARS1, ETHE1, SELENOS, TFRC, SRSF5, CAPG, NDUFAB1, HLA-DPB1, MRPL51, IDI1, B2M, DDIT4, STMN3, CALM3, FRYL, LEF1, B4GALT5, PDCD4, ZFP36L1, APOBR, TOMM20, RPS3, C12orf57, SAR1A, ELL2, ID2, ELAPOR1, DNAJC19, TCTA, VKORC1, NDRG2, SOD3, CD3D, ANKRD28, RARRES2, CTSD, CDK17, CALB1, NXPE4, PDIA3, PHYKPL, MACC1, ERO1A, EIF4A2, GADD45B, IFI27L2, GBP2, EIF3E, HMGN2, DCXR, PNPLA2, LAGE3, TPI1, NEMF, RPA3, DALRD3, H2BC11, CA7, TNRC6B, CCDC107, SELENOW, C19orf25, FRMD1, YWHAZ, SAT1, HSPA5, ARPC1A, NDUFS6, S100A6, MYL6, HIP1R, ITLN1, ASCL2, IER5, HLA-DRB5, HLA-DQA1, EIF3G, ATP5MC3, MRPL13, SAFB2, INSIG1, CDHR1, SUMO3, LSM6, PIGR, CES2, TMED9, COX7B, ACADVL, ARID5B, CTSC, CLINT1, CXCR3, ABHD5, HNRNPK, YAF2, SSR4, ADRM1, H3C1, RPL7, ZCRB1, BLOC1S1, TGFBR2, ATP5MJ, SNRPC, EIF2S3, ABLIM1, RPS14, STMN1, RBM3, CYBA, PRMT9, CTSH, TMEM59, LAMTOR2, SCAP, SVIL, HPS1, RPS25, ATG16L2, IFITM1, QTRT1, PRAC1, FLNA, RPS19BP1, NAA20, SPECC1, NAA10, ST3GAL1, FOS, SLC39A4, MT1F, RABGAP1L, UBE2L6, EMP1, RPL7A, SNRPD1, ZNF10, MT-ATP6, SRSF11, BID, SOD1, TSC22D2, PFN1, RPS4X, KLHDC2, SUGP2, NDFIP1, TNFSF9, LYPLA1, KIF13B, RNF114, H4C16, RAB27A, PPP1CA, SNRPB, BHLHE40, TCF7, IL13RA1, GLA, EIF3B, CMTM8, PLPP1, RICTOR, CD177, PERP, RSL24D1, SLTM, RIPK2, SFT2D1, FOSB, MPHOSPH8, TSC22D3, LTB, PTGES3, ENTPD5, SORL1, CMC2, USH1C, NR4A3, DBI, RPL11, NDFIP2, DMAC1, MAFB, FBL, BCAM, ENTPD8, YDJC, ALDH18A1, APOE, CLIP2, RPS9, IRAG2, METTL26, LSM2, MACROH2A1, MRPS21, PTK2, RPS2, SLC25A39, VCL, NUDT1, LSM8, PARK7, INO80E, ATP5F1D, NDUFA11, SATB1, ANAPC16, TRAP1, AREG, MUC4, ACP1, HLA-E, PRELID3B, ATP5MC2, TMED2, PPP1R10, KRTCAP2, CIB1, KIF1C, RGCC, CSRNP1, SLC44A4, ARHGAP45, FGD4, ISG20L2, H2AZ2, BCL7C, AP2S1, CYB5R3, JUN, S100A11, ICAM2, TMEM50A, ZMYND8, ATP5PO, ANXA3, UBE2L3, SQSTM1, ARHGEF38, CARD19, KLF3, CFL1, COPS9, OAZ1, MRPS35, SSB, UBB, MYO1F, NDUFB7, TFF3, GCSH, ADISSP, AHNAK2, SNAP23, COPRS, RABAC1, YBX1, PGLS, RAB1B, AFF1, CLIC3, CACYBP, GADD45GIP1, TRMT112, RPS18, PABPC1, PCSK7, NR4A2, FAM120AOS, CDKN2B, ATP5PF, RUNX1, CMSS1, SMAP1, BUD31, NDUFA3, HIKESHI, FBXO34, LDLRAP1, JUND, KRT17, ST6GALNAC1, NAA50, DPP7, COX7A2, CREBZF, GLO1, REG4, ANXA1, CCNL2, GSDMD, PSMB9, GBA2, RPL41, GSK3B, TCEAL4, HIGD1A, PAPSS2, RPS29, ATP2A3, CYSTM1, FAU, RHOF, FAAH2, SH3D19, NSA2, ALOX5, ISG15, RPS12, RAB11FIP1, DGAT1, LSM4, CLSTN1, RHPN2, LUC7L2, BST2, AKAP19, NHERF1, PHF14, TMC5, NME1, CAMK2G, SCAF4, TIPARP, RBM8A, YWHAH, TMEM87B, EIF6, PGK1, EEF1E1, SEC61G, HEPACAM2, PIGZ, MTDH, CCL4L2, MYO15B, NDUFA12, RPS5, CARHSP1, KLF10, PSMB1, SLC26A3, SPDEF, APOBEC3C, PA2G4, DYNLRB1, TMED3, HSPD1, REP15, EPHA2, SHMT2, HLA-DQB1, MT-CO3, ZFAND1, PCLAF, F3, NOP53, CXCL1, PCBD1, BAD, UPF2, YPEL5, PSTPIP2, SLC2A3, CC2D1A, TCIM, PMM1, LDHB, RPL18A, GSTP1, NELFCD, UQCRC1, IFT25, PPP1R18, MRPS23, PDIA6, RHOB, NDUFB11, TMEM230, KIAA1217, TOMM7, MAP3K11, RPL31, HSPA2, SNX3, CPM, RPL4, ARPC4, GZMB, DTD1, PRMT1, TAGLN2, GPX1, POLR1D, ARLN, RAC1, GLUL, MRPS34, PAXX, TINAGL1, PLTP, PTPN12, LDHA, CDV3, PRDX4, ATP5F1A, CCT4, TFCP2L1, DCP2, RPS23, CFLAR, RASSF6, ABRACL, MRPL17, DMKN, SNU13, PTPN7, LAMTOR4, IFI35, MAT2A, MYO7B, ACP5, KLK6, IGFBP4, CCDC68, MT1M, IFNG, CNN2, ITPA, GOLGA4, SPINK4, GTF2F2, TMA7, ARPC5, LAPTM4B, DAD1, RPSA, IL1R2, MPLKIP, EEF1A1, YWHAQ, ARPP19, TMSB4X, NBDY, PSME2, RAB5C, COXFA4L3, EAPP, COL17A1, BRWD1, NDUFA7, ZNF331, COX14, SYTL2, CUTA, MRPL9, AZGP1, MED29, PSMA7, DDX24, SNRPD2, B3GNT7, BTF3, PPIB, ITGB1, NXT1, SYPL1, ESRRA, C19orf53, CETN2, TFF2, SIT1, TIA1, MRPL12, RPL38, STXBP2, FBXO32, PLAU, CLDN23, CHP2, CPNE1, EPS8L3, SULT1A1, CHMP1B, DST, AP3M2, ST14, AIMP1, HES6, HILPDA, SKA2, SGK1, SOCS1, AKAP9, AXIN2, NUPR1, OPTN, RPS13, ACTB, HNRNPA1, CLCA4, RIPOR2, NEO1, SMTN, PAIP2, HSPE1, RANBP2, RANBP1, PDZK1IP1, VMP1, NFKB1, MANF, BOP1, METTL5, SLC9A2, OXSR1, SRP9, PMF1, CKS1B, EEIG1, PDIA4, TMEM147, TRAK1, STAP2, SPINK1, CA12, NDUFA6, CLMN, SELENOT, NHP2, COX6B1, SH3GLB1, NKG7, NFE2L2, RAB11B, MET, TANK, IRF2BP2, RPS27L, PGRMC1, HCK, MYL12B, IRS2, FNBP4, H4C2, TSPAN8, RPL17, FABP5, MYDGF, HEBP2, CTNNBIP1, ATG2A, CENPX, IER2, SINHCAF, NUCB2, GPR183, TNFRSF18, JPT1, SLX9, NDUFB2, COX20, UFC1, UQCRH, ARHGAP27, FYB1, SH2D6, FTL, RPL32, GZMA, PNKP, CXCL2, PABPC4, TXNIP, UBA52, TDP2, DUSP10, CAVIN3, SCD, CST6, RNF181, ARPC3, VAMP8, LMAN2, COX5A, RPL23A, CLDN4, CD59, SF1, FAM177A1, RASGEF1B, LIME1, PLIN2, NPM3, TAP1, JUNB, UBL5, NQO1, BMP4, ROCK1, PIK3R3, ELOC, MT-ND1, GPCPD1, BCAP31, BACE2, RPL12, TPM2, CXCL8, DGUOK, TAF9, CLK1, OSTF1, HMGB1, VSIG10, FGFR4, TAMALIN, MRPL14, RNF125, SNRPD3, EEF1D, DHX15, JCHAIN, HLA-DPA1, DKC1, SIRAL2, RPS7, PADI2, RPL9, RPL27, SRM, SC5D, STOML2, CTNNB1, RTF2, PRSS23, YWHAB, MAPRE1, MRPL42, EIF4B, HSPA8, RPS28, C12orf75, MIMS2, NBEAL1, COX5B, APOL1, PNRC1, PHGR1, DLL4, RPS16, GZMK, PRELID1, TENT5A, LRBA, UNC13B, TRAM1, HLA-A, DR1, NIPBL, TLE4, RPL13, MT-ND6, MDK, YIF1A, TNIP1, DNAJB6, FAM174C, MT-CO1, S100A4, ITPR2, RPS21, PSME1, DUSP2, SAA1, RPL24, INF2, MT-ND4L, SMCHD1, JMJD1C, POLR2F, GGT6, NUDT21, CMTM7, IL32, DNAJC15, SIRT7, SUMO2, CAV2, ATP6V1F, MRPL15, S100A16, ETV3, OSTC, ARIH1, RSRC2, ARL2, COPE, COTL1, STEAP1, CHST11, MGAT4B, RAMP1, TNFRSF25, DLG1, RNPC3, ERCC5, ZFP36, MCTS1, GLUD1, KRT18, LSM7, MT1H, MYADM, SLC26A2, NOP10, ASXL1, PTPN18, GID8, RBCK1, EIF2S2, MRPL50, ZZEF1, TNFRSF4, AQP8, PHIP, SEC61B, LUC7L, PSMB7, HLA-C, CCT2, RAB5IF, TUBA1B, SLC52A2, SELENOF, COBL, COMMD7, ESD, DOP1B, TMEM14C, NEDD4L, PTP4A2, TGOLN2, COX6C, TPT1, ANKRD37, CMC1, F12, ARMC10, MT-ND3, ZFP36L2, CCT8, RPL6, NR3C2, DUSP5, SRSF3, FMNL1, PPP1R14B, CAV1, NPM1, TMEM208, CNPY2, KALRN, CRTAM, KLF2, CDKN1B, CD47, RPS19, EMD, BTG3, TMEM123, EIF3M, SNRPE, CPNE7, SHROOM3, HKDC1, CDK4, NOB1, POLD2, HLA-DRA, TRPM5, CNST, CEACAM1, SELL, PMEPA1, ACTN1, TMEM54, JAK1, TMEM14A, MIF, EML4, ARPC2, SMARCC2, GPA33, PLEK2, ANP32B, ASCC2, HMGA1, CAMK4, GADD45G, ARL6IP1, GRINA, RPS11, HLA-DRB1, P2RY8, TOB1, WASHC1, MORF4L2, COXFA4, CXCL16, ATRAID, MCRIP1, DDT, ZNHIT1, A1CF, CDC42EP3, PYCR1, EEF1B2, GTF2H5, ENTPD1, AP3S1, MACF1, PSMA4, LAG3, DPM1, EHF, ERN2, CAMLG, COMT, DHRS11, KLRD1, CD320, ATF3, RGS1, SNORC, MT-CYB, NUCLEOLIN, SDC4, TC2N, FHL2, HSD17B11, TRIP12, ARPC1B, MUC12, CIAO1, CA1, USP16, S100A9, MS4A12, RTRAF, POF1B, PDE4B, SEC11A, UPP1, DDX21, CD74, KDELR1, HNRNPH1, PLA2G10, NEDD8, PSMB6, FKBP10, CCDC167, FBXW5, RPL37, EPS8, ATXN1, ZFAND2A, SMC4, NME4, TRA2B, NAA38, LRP5, ZFAND2B, SIPA1L2, KRT6B, FOSL1, NME2, RALA, GBP5, LAMTOR5, TRIB3, RPL35A, CNBP, SRP14, ODC1, CFDP1, ENO1, SSNA1, MT1X, COX6A1, CST7, PRF1, CHST12, MMP24OS, CAPZA2, MICOS10, CCL3L3, WASHC3, MT-ND5, FYN, PDK4, ATP5F1C, EIF4A3, UBE2V2, TTC17, MLEC, EIF3J, OTOP2, S100P, CTLA4, SPINT1, NUAK2, IFI27, VPS28, ESPN, SLC9A1, FERMT1, ATP5ME, NCOR2, PLAGL1, SELENOK, MLXIP, SP100, NR1H2, PTPRK, SCML4, NICOL1, SNRPF, RPL15, TNFRSF12A, CHMP2A, CENPW, TMEM259, PSMG3, MRPL32, OGA, CIAO2B, RPS15A, SAFB, MYH9, CHPF, LSM5, WSB1, GAL, CCT6A, RPL10A, NIBAN1, CSNK2B, ARL4C, CD69, MRPL55, NUCKS1, TATDN1, MRPL23, MRPS6, MMP7, SOD2, NPC2, CCL4, CCAR1, MORF4L1, SLIRP, EI24, TENT5C, JTB, GPR18, MIA, LYPD8, TUBB4B, RBPJ, H1-0, TRIR, EFHD2, SLC25A5, VILL, MRPS16, CBLC, PLXNA2, MED10, NDUFC2, SEMA4D, ARL16, SLC25A3, CD2AP, PLAUR, IMPDH2, LCN2, CKLF, EPSTI1, PPA1, KDELR2, PNN, LLPH, EFNA1, RPS20, ATP5F1B, ARL6IP5, CKB, TMEM63A, MRPL36, SERPINE2, MRPL57, SPG21, RPL5, CEMIP2, ATP5PB, C6orf132, NDUFB8, CCSER1, IFRD1, USP36, MPG, ATP5F1E, CCT5, SMIM30, RACK1, C1QBP, GALM, EID1, TMEM14B, SATB2, LMTK3, HLA-F, PPM1G, MAOA, PTTG1, PEBP1, RPL19, MT-ND4, KRT8, PPP6R3, RAN, UGT2B17, STRAP, ATP5MC1, EIF5A, WFDC2, KRT20, NEURL1, CISD3, TNNC2, FABP1, NOSIP, PAPOLA, KLF5, RPN2, SLC16A3, ANPEP, EMC6, FBLIM1, ATP6AP2, CHLSN, NDUFA1, GADD45A, MYO1A, VCF1, RPS6, RPL28, AOC1, CHD2, DGKA, MRPL33, PRDX5, PSMD14, PPP3CA, CA9, VIPR1, IQGAP1, SCAMP4, SSH2, ITGAE, MOB3B, GPBP1, ZEB2, IFITM3, RNF43, STING1, GOPC, POP7, ATF4, RASGRP2, GSTO1, SERPINB5, FXYD5, MSLN, TP53I3, MT2A, SEMA6A, GTF3C6, RPL13A, HM13, CHMP4A, SMDT1, DDX5, CHD6, CDC37, TPRKB, CRIP2, ACTN4, LY6E, CISD2, S100A13, RPL29, RPL23, WDR83OS, S100A10, HSD11B2, CNOT12, PAICS, PKM, SPEN, BUD23, HADHA, EREG, THBS1, ATP5MG, OS9, IP6K2, SESN3, XRN2, SRSF9, RBM6, RETREG1, MAST4, GCC2, FAM3C, RPL22, MSRB2, RNF138, CA2, ADH1C, PVR, RPL39, BIRC6, SLC4A4, TSPAN6, RPS10, NDUFB3, DPY30, FTH1, FCMR, ATP5MK, SELENOM, RPS27, MAL2, EZR, SH3BGRL3, NDUFB9, TST, NUTF2, APOC1, KLF4, BAX, PKIB, CD55, SULT2B1, JOSD1, ANKRD11, SERP1, CNOT4, GPX2, SMPDL3A, GCHFR, HDAC2, TMBIM4, ANXA5, NFKBIZ, NDUFV1, HMGN1, ARFGEF2, TRIAP1, PFDN5, CDK11A, BBC3, LYZ, CLCA1, POLR2J, TNIK, NPEPPS, GJB3, NDRG1, PSENEN, POLR2K, BCL2L1, CCND3, VDAC1, METTL9, TNFRSF10D, PHYH, IRF7, MUC5B, TPM1, NDUFB5, SLC39A10, BANF1, PSMB5, CD3E, UGP2, PDAP1, KDM6B, AGR3, TMEM160, IPO5, RPL36A, SECISBP2, ATP1A1, SPCS2, NFE2L3, MRPL41, ZNF622, EEF2, EIF3I, SSBP1, ATP6V0C, ARL4A, DNTTIP1, DSTN, SLC25A6, TAF7, RSF1, LGALS1, GPR171, RPLP0, UBE2N, ERGIC3, CDC42SE2, CSTB, PITX1, ASPH, COX8A, ZNF511, PHLDA1, REG1A, PCBP2, PDE9A, ERG28, RPLP2, GLRX, MT-ATP8, NPIPB5, CCDC12, EBP, CEACAM6, SDCBP, EIF1AX, SOX4, ADAM19, BICDL2, EXOC7, LIF, BZW1, DCAF13, NKD1, ZBTB7A, ACAA1, DYNLT3, MZT2A, SUMO1, SULT1B1, EMG1, ELOB, KRT10, CLCF1, EBPL, PNP, H2AC11, DCBLD2, GLRX3, MTLN, PPIA, LRRC26, PSMB8, ERH, MBP, EIF3H, UFD1, ALDOA, SCML1, NFATC1, IER3, MINK1, NAP1L1, VSIR, PCNA, BTG2, UBE2I, PIP4K2A, ID4, ADIRF, PFDN4, IGFBP6, UQCRQ, ELF3, PI3, NINJ1, HLA-DMA, TNNT1, ETV4, ILF3, VPS36, IER3IP1, CCL20, PMAIP1, MGST1, ST6GALNAC6, RHOD, LGALS2, GGH, DNPH1, PHB1, PHLDA3, NIFK, HDGF, RPL22L1, CARD16, DRAP1, TSPYL2, IFITM2, CD24, LGALS3, HOOK2, ACADS, SLC3A2, IGFBP2, OTUB1, VPS37B, RPL26, NAAA, ATP2C2, HSBP1L1, IDH2, YPEL3, AHCY, ATP6V0E1, NECTIN2, RPL36AL, FNBP1L, STAT6, NCOA7, BMX, ZNF593, SSR3, GABPB1, TBCA, TALDO1, PIN1, SLA, NXPE1, UBE2C, MRPS33, UQCR11, MZT1, UCP2, CAPN12, SLPI, SEM1, CHD1, SUB1, CXCL13, CNIH4, TP53INP2, BATF, THOC7, VSIG2, ENY2, CHURC1, NMRK1, PNKD, GTF2B, PLAC8, PLEKHB1, TIMM9, NCOR1, CLDN7, PDCD2, TPM4, CLIC5, DYNLL1, RAB25, SRD5A1, TRPT1, INPP4B, CLNS1A, DOK2, BDP1, RBM33, HMGB2, TRIP6, AP1S1, MGST2, EVI2B, CBX3, CDKN1C, OST4, CCL3, CCND1, POLR2G, SPSB3, KLK10, GNAS, DHDDS, CXCL3, SERF2, PAIP1, WEE1, EXOSC5, ITCH, RHOT2, CES3, MCRIP2, CRIP1, TUBB, ANXA2, RPL26L1, STMP1, RPL21, POLD4, HNRNPA3, MRPS15, SELENBP1, CAPN2, STAU1, RBIS, ALKBH7, TRPM4, MUC2, ACOT11, EGR1, PRRG2, RPL18, IL7R, MCUB, CITED2, GALE, SMIM26, RASL11A, SFTA2, SF3B6, TMPRSS4, RBM38, SPIB, APP, RPL27A, BBLN, FUT6, BEST4, ARHGAP4, ECH1, SPCS1, BIRC5, SNRPB2, QSOX1, TMEM258, LBH, PCSK1N, NKTR, VMA21, C6orf62, CKS2, VCP, SAP18, MRPL52, MT-CO2, RPS27A, NAMPT, CLEC2B, ID3, HSP90B1, PRDX1, RPS24, COX7A2L, CENPF, PTGER4, MT1E, ANKRD12, RPL34, IFI6, RPL36, VDAC2, SCAND1, PSMB3, VAMP5, GGA1, BEX3, PDCD6, ALOX5AP, TM4SF1, TNFSF10, TRIB1, TYMP, ZG16, S100A2, GLG1, MKKS, CYB5B, HSP90AB1, EIF3L, TSPAN3, BIRC3, DPP9, NMB, CD44, CD58, SREBF2, CCL28, AIFM3, MZT2B, YME1L1, NSD1, ZNF706, NAPA, NACA, DIAPH2, TBCB, RPS17, CSNK1D, HMGCS2, RAB1A, XBP1, GDI2, RCN1, CD82, ATP6V1G1, ANAPC11, SLC38A5, SAMSN1, PHPT1, LSM3, RBM25, SKAP2, PRDX2, CEACAM7, ARHGEF1, FLII, TMEM167A, LYST, MTHFD2, EIF5, SYAP1, MT-ND2, HSPA6, MBD6, PDXDC1, CHCHD7, SARAF, DNM2, TMX4, PLAAT4, UCHL3, MT1G, EMP2, RBX1, SDC1, PTMS, GTF3A, CLPP, SF3B5, COMMD6, TRIM29, RHOC, PASK, RSL1D1, PAFAH1B3, RPLP1, SSU72, SF3A1, RNASET2, TMEM176B, EBNA1BP2, DUSP4, PHLDA2, RHEB, CXCR6, MAP1LC3A, TJP3, FAM162A, SRSF4, GPR108, DNAJA1, MRPL11, PLP2, PFKL, ATP6V0B, CHCHD2, MIEN1, ARFGEF1, EIF1B, BCAS1, SMS, MLX, PSMB2, POLR1F, MUC13, QPRT, MTAP, PSMA2, CCT3, PCSK5, OLA1, ARF6, PHKG2, GPT, UBE2D3, ADM, TPD52L2, SLC2A1, EPHX2, UBE2F, H2BC3, UGDH, HECTD1, ATP5MF, TUT4, UFM1, PLA2G2A, FABP2, MMADHC, MYO1E, RORA, NET1, NONO, SET, PDXK, HINT1, H1-4, GUCA2A, CNPPD1, ZNF831, ITPR3, FKBP5, ITSN2, TMEM171, CNIH1, IL17RB, DEK, CLIC1, CD63, HRCT1, RPL8, APRT, ABCA5, IL6ST, TCF7L2, OLFM4, HSBP1, PYCARD, HP1BP3, RSRP1, HSPA1A, LAPTM4A, SRPRA, IGBP1, EPB41, FCGBP, H3C10, BRI3, NENF, LGALS4, TXN, ETFB, PCF11, CDHR5, UXT, SNRPG, TCEAL9, ATP5PD, COPZ1, UQCRB, FGGY, SH3YL1, MISP, IL2RA, SDCBP2
